Source: Rummagene, which extracts columns of genes from supplementary tables. Genes are given as human symbols even where the study used another organism, and not in the table's order.

Genes (34): AKT3, APC, ARID1A, ARID1B, CDH23, CUX1, DCLRE1C, DNM2, EPOR, ERBB2, ETS2, EZH2, IKZF2, IRF2, IRX1, ITGB1, JAK1, JAK2, JAK3, KANSL1, KDM6A, KLF1, MBNL1, NCOR2, PHF6, SETD1A, SF3A1, SF3B1, SH2B3, STAG2, SUZ12, TP53, TSC2, ZRSR2
Column: BLOOD_BLD-2025-030775-mmc1.pdf-7-gene

Genes (24): ARID1A, ARID1B, CDH23, CHEK2, DCLRE1C, DKC1, EED, EPOR, ETS2, EZH2, GIGYF1, IRX1, JAK1, KDM6A, KMT2C, MYC, NCOR2, NFIA, PTCH1, SF3B1, STAG2, SUZ12, TET2, TP53
Column: BLOOD_BLD-2025-030775-mmc1.pdf-8-IRX1

Genes (43): ACIN1, ACSM2A, AKT1, AKT2, AKT3, ALDH1B1, ALK, AMIGO3, ANKRD26, APC, AR, ARHGEF10, ARID1A, ARID1B, ARID2, ASH1L, ASXL1, ASXL2, ATF7IP, ATM, ATR, ATRX, AURKA, BAALC, BAP1, BCAS1, BCL11A, BCL11B, BCL2, BCL2L1, BCOR, BCORL1, BLM, BOD1L1, BRAF, BRCA1, BRCA2, BRCC3, BRIP1, C1QTNF3, CAD, CALR, CBFA2T2
Column: BLOOD_BLD-2025-030775-mmc1.pdf-9-ABL1

Genes (44): CBFB, CBL, CBLB, CCND1, CCND2, CCND3, CDAN1, CDC25C, CDH1, CDH23, CDK4, CDK6, CDKN2A, CDKN2B, CEBPA, CHEK2, CLCN6, CREBBP, CSF1R, CSF2RA, CSF2RB, CSF3R, CSNK1A1, CTC1, CTCF, CUX1, DAZAP1, DCAF7, DCC, DCLRE1C, DDR2, DDX41, DHX15, DHX30, DICER1, DIS3, DKC1, DNAJC21, DNM2, DNMT3A, DOCK4, DOT1L, DST, DYNC2H1
Column: BLOOD_BLD-2025-030775-mmc1.pdf-9-CBFA2T3

Genes (44): ECT2L, EED, EGFR, ELANE, ELF1, ELL, EP300, EPO, EPOR, ERBB2, ERBB3, ERBB4, ERCC4, ERF, ERG, ESCO2, ETNK1, ETS1, ETS2, ETV6, EWSR1, EZH2, FANCA, FANCB, FANCC, FANCD2, FANCE, FANCF, FANCG, FANCI, FANCL, FANCM, FEV, FGFR1, FGFR2, FGFR3, FLI1, FLT3, FUS, GATA1, GATA2, GFI1, GFI1B, GIGYF1
Column: BLOOD_BLD-2025-030775-mmc1.pdf-9-E2F6

Genes (43): GLIS2, GNA11, GNAQ, GNAS, GNB1, GNL2, GPR171, GSE1, HCFC1, HCN1, HDAC8, HNRNPH1, HNRNPK, HOXA9, HOXB9, HRAS, IDH1, IDH2, IDH3A, IFNA7, IGF1R, IKZF1, IKZF2, IKZF3, IRF1, IRF2, IRX1, ITGB1, JAK1, JAK2, JAK3, JARID2, KANSL1, KAT6A, KDM5A, KDM6A, KDR, KIT, KLF1, KMT2A, KMT2C, KMT2D, KMT2E
Column: BLOOD_BLD-2025-030775-mmc1.pdf-9-GIGYF2

Genes (43): AFDN, LIN28A, LTN1, LUC7L2, LZTR1, MAD2L2, MAP2K1, MBNL1, MDM2, MECOM, MED1, MED12, MET, MGA, MLLT10, MLLT3, MN1, MNX1, MPL, MRE11, MRTFA, MTOR, MYB, MYC, MYD88, MYH11, MZF1, NCOA2, NCOR1, NCOR2, NEURL1, NF1, NF2, NFE2, NFIA, NHP2, NIPBL, NOL3, NOLC1, NOP10, NOTCH1, NOTCH2, NPM1
Column: BLOOD_BLD-2025-030775-mmc1.pdf-9-KRAS

Genes (43): NRIP1, NSD1, NTRK1, NTRK2, NTRK3, NUP214, NUP98, NXF1, PAK1, PALB2, PARN, PCDHA1, PDGFRA, PDGFRB, PDS5B, PHF6, PHIP, PICALM, PIGA, PIGT, PIK3C2A, PIK3CA, PIK3CG, PPM1D, PRDM16, PRF1, PRMT1, PRPF8, PTCH1, PTEN, PTPN1, PTPN11, PTPRD, PXDNL, RAD21, RAD21L1, RAD51, RAD51C, RAF1, RAP1GDS1, RB1, RBM15, RET
Column: BLOOD_BLD-2025-030775-mmc1.pdf-9-NRAS

Genes (44): CAVIN2, RIT1, ROBO1, ROBO2, ROS1, RPL11, RPL15, RPL26, RPL27, RPL31, RPL35A, RPL5, RPS10, RPS15A, RPS17, RPS19, RPS24, RPS26, RPS27, RPS28, RPS29, RPS7, RRAS, RTEL1, RUNX1, RUNX1T1, SAMD9, SAMD9L, SBDS, SBF2, SDHA, SETBP1, SETD1A, SETD2, SETX, SF1, SF3A1, SF3B1, SH2B3, SLX4, SMARCA4, SMARCD3, SMC1A, SMC3
Column: BLOOD_BLD-2025-030775-mmc1.pdf-9-RFWD3

Genes (44): SPI1, SRP72, SRSF2, STAG1, STAG2, STAG3, STAT3, STAT5B, STK11, SUZ12, SVEP1, SYK, TAF6, TERF1, TERF2, TERT, TET2, TINF2, TLR2, TNRC18, TP53, TPP1, TSC1, TSC2, TSR2, U2AF1, U2AF2, UBE2T, UBR4, UBTF, USP9X, VEGFA, VHL, WAPL, WRAP53, WT1, XRCC2, ZBTB7A, ZEB2, ZFP36L2, ZFPM1, ZNF384, ZNF687, ZRSR2
Column: BLOOD_BLD-2025-030775-mmc1.pdf-9-SMO

Paper: PMC12824674
